Paper: PMC3017127
Gene lists read by software from the paper's tables and supplementary files (Rummagene). Names were converted to human gene symbols, whatever the organism studied; row order is not kept.

Column: pone.0015640.s003.xls-sheet_1-Supplemental_table_1
Caption: [8], [9]. Matching para-tumor tissues of similar size were also included in the study. **Table S1**  Phosphopeptides identified by LC-MS/MS in cholangiocarcinoma patient samples, as well as matching para-tumor samples. ‘y’ for phosphorylated tyrosine residue; ‘Y’ for unphosphorylated tyrosine residue.(XLS)  Click here for additional data file
Genes (379): ACSL1 PGRMC1 STAT5B ENO1 CILK1 EGFR LPP IDH1 ECI2 CREB3L4 SYP LHPP KIRREL1 PDIA3 ACTR10 TFR2 ATIC GSTT1 ACAA1 CASKIN2 GIT2 CKB GRHPR CLTC ERP29 COPA TARS1 VIM FERMT2 COX18 BCAR3 HPD STAT1 LGALS9 HSPD1 ACSL5 PTPN6 KRT18 ITGB1 SND1 SDCBP2 DYRK4 NRP1 NAPRT DNAJA1 STAT5A EPPK1 PHB1 ADH1A TSG101 FGFR1 MYL6B S100A10 UMPS GATM TAGLN PGK1 ANXA4 DDX3Y GSDMD LTF ACSM1 ASGR1 ANXA6 KIAA1217 COMT RIPK2 IRS2 ZC3HAV1 STAT6 ZNF598 UBA1 VPS4A MYH9 RIDA FYB1 PYGL CDH5 ACADSB ADAM9 SLC44A4 HP PTBP3 GBP1 ASS1 GART LDLR LAP3 ACAA2 DCAKD PECAM1 PIK3R3 MYL9 GPRC5B CNP FH NBEAL2 SCP2 PSMB4 NAALADL1 ARG1 GDI2 HNRNPUL2 DEFA3 SH3GLB1 YES1 IQGAP1 WDR1 PIK3R2 TST DNAJB4 ADH1B REPS2 IFITM2 CDCP1 DEFA1 HSPA8 SNX27 AP1G1 HBD LDHA GOT1 PHPT1 ELP3 TAGLN3 DYNC1LI2 ACTN1 DYRK2 GLUD1 ADGRG6 HBA1 ZFYVE19 SLC25A5 ANXA3 MTMR10 SEC24D SPTAN1 TWF2 ACAD10 GNMT PPM1B EPS8L1 EIF3I NIPSNAP1 CAVIN1 SMG1 SLC38A2 BAIAP2L1 EZR ALDH1A1 NDUFB10 UBXN6 PECR PCCA SRRM2 CAV1 PTGR1 ALDOB HSP90AB1 UGP2 BHMT ABCB4 CRIM1 SIGLEC5 ANXA1 FGG MYH11 TMTC3 DYNC1H1 GLCE ECHS1 MMP14 ANXA5 S100A8 PSMD8 CAPN6 PTPRK PRKCD ROS1 PPIA CMPK1 ITSN2 GPRC5A ACSM2A MDH1 OCIAD1 VASP DDX1 TAGLN2 PRDX1 DSP PRDX3 ATP5PD PPP1R12A ACAD11 LAPTM4A DCXR GSTA3 TBCB ALDH6A1 CBLB NNMT DYRK3 HBB CYSTM1 MYH10 KLHDC10 EIF4A3 PLCG2 BLVRB CTDSP1 SLC4A1 ARHGAP35 CRIP1 GSS CYB5R1 PSMA6 SDC4 CPS1 PSME2 ELMO2 SLAMF1 EIF3J SIGLEC11 FLT4 VSTM4 ATP1A1 PSMC6 PTTG1IP F11R SHANK3 AKR1A1 CRYZ KRT7 ACLY PGM5 CDK2 CDK3 MIF CR2 CTNNA1 KANK2 GYS2 PIK3R1 TES HADHA MGST1 SRSF3 SKAP2 CDK1 NNT PC GSTA2 AGXT APLP2 HIPK3 RAPSN ABCC1 ZAP70 TPM2 PDZK1IP1 NAA11 WASL MAPK1 OR1D2 SF3A3 CBR1 S100A11 DDR2 TMBIM1 ESYT1 SYT8 KRT5 FAF2 CAT PTS TMPRSS2 SUGT1 ALB HSPA12A PLCG1 ZBTB5 INPP5D SLC15A1 AFAP1L2 ANXA8 CDK5 SULT2A1 BDP1 TMC5 TTYH3 FTCD DDR1 CKM HMGCS2 UBE2F FLNB PSMA2 DNAJB1 ABCA6 ALDH7A1 IVD ZDHHC5 FBXO24 CNNM3 RBP4 PGM2 IQGAP2 ADD3 CYB5R3 HDLBP PGAM1 FADS2 IFIT5 ACY3 ATP5PO PYGB RAPH1 ISOC1 TUBA8 GSTP1 VPS35 H2BC26 TIPRL PCDH9 MUC13 SOD2 ACBD3 AP1B1 APEX1 ANXA2 BROX RPS25 IGL TEC PIK3CD RFFL EHD3 POF1B PLVAP ANTXR1 MPZL1 KMO GMDS PGRMC2 ANXA11 DCAF17 MVP TGM2 TMEM123 AKR1C3 MICALL2 FLNA ABCB7 EVPL KRT19 ADH1C PHF5A TRIP6 RPS10 GOT2 ALDOA PAPSS2 CPD FRK TMC4 ZBTB7B NAA10 TAMALIN GBE1 SRSF1 TKT ARHGEF10L DHRS1 GPT EML4 FGB CDA PALS1

Column: pone.0015640.s003.xls-sheet_1-Unnamed_1
Genes (498): LYN PSMA6 IQGAP2 FGR CPS1 PYGL DYNC1LI2 SLC25A3 UMPS HSPA12A F11R EIF3I TLN2 CLDN18 TF APLP2 STAT1 LAPTM4A UBE2F CAV1 AKR1C3 PDZK1IP1 SND1 NIPSNAP1 STAT3 HADHA PLEKHA7 CTNNA1 MIF HIPK3 SLC15A1 BCR FGB TNK2 SRSF3 PFN1 LCK DOK2 ACAA1 PSME2 ASS1 PDCD6IP TBCB ACSL1 PGK1 CDK3 RIDA PTBP1 DSTN DDX3Y CYB5R3 ALDH6A1 HCK NNMT DYNC1H1 NNT DCAKD NBEAL2 PPM1B CDH5 FBP2 CNN1 ACAD10 CYSTM1 ANXA3 TCP1 CLDN1 RIN1 PKP3 ROS1 EPHA1 GBE1 PIK3R2 ELP3 CLDN2 COPA KRT5 TMPRSS2 NCK1 GOT2 TMEM106B TYRO3 MYH10 VASP UBXN6 SLAMF1 KRT7 ZAP70 EPS8 S100A11 LSM2 MPZL1 PRDX3 CCZ1B CREB3L4 PIK3R3 ABCA6 BROX CKM CBLB PC LXN PYGB IFITM2 AP1G1 NCK2 SUGT1 DCXR LNPEP CDK2 FERMT2 PGAM1 APOE SRRM2 SLC25A5 CNNM3 CDA TNS2 ACTR3 PPP1R12A HPD ADAM9 PRDX1 TLN1 MUC1 MYL6B MYH9 CALM2 BAIAP2L1 NAALADL1 FADS2 FBXO24 CORO1C CLTC ABCB7 HNRNPA2B1 MTMR10 DYRK2 SORBS2 CORO1A RAPH1 IRS1 TGM2 GOT1 CRYZ ATP5PO TRIP6 GART CNN2 TAGLN3 KIAA1217 ALDOB DDR2 CNN3 ERBIN PTPN6 UBA1 ANXA1 PSMC6 GOLGA5 SLC38A2 RAPSN FLNA CASKIN2 CMPK1 FCER1G SIGLEC5 CLDN3 PIK3R1 HBB PRKDC FER ADD3 H2BC26 FRK GPT EPHB4 SKAP2 ANXA11 ISOC1 MAPK11 ELMO2 MICALL2 SLC44A4 PGRMC1 ARHGAP35 ANTXR1 S100A10 MGST1 ARHGDIA NRP1 EIF2S1 GDI2 HMGCS2 CFL1 HGS KAT2A RFFL ADH1B MMP14 PIK3CD RIPK2 CNP ZC3HAV1 EPHX1 MDH1 PDGFRA GBP1 TUBA8 TIPRL PHF5A FLT4 HBA1 CFL2 MAPK13 AFAP1L2 ACY3 HSPA8 PLCG2 ATP1A1 DEFA3 SNX33 COX18 TMBIM1 SYT8 SNX27 PECAM1 ADH1A CRIP1 EPHA2 STAT6 DYRK3 NAA11 SLC4A1 ECI2 CAPN6 IDH1 KLHDC10 RASA1 PHPT1 TPM2 LDHA AXL RPS25 CPD ENO1 ABCB4 LSR PRP4K ABCC1 INPP5D RAB3IP ITGB1 SDCBP ACLY TAGLN PHB2 ARHGEF10L KANK2 TMEM123 ATIC SCP2 TRIOBP CORO1B SIGLEC11 PLVAP STAT5B VSTM4 BCAR3 GSTA3 OR1D2 PRKCD PTBP3 DDX1 DNAJB1 ANXA6 SRSF1 HP DCAF17 PAG1 WASL CBR1 TMTC3 TTYH3 ESYT1 GSDMD IVD PTK6 GLUD1 ACTR10 ACAD11 ALDH7A1 PSMD8 PECR CTDSP1 TAMALIN PGM2 CLDN5 KRT18 NAPRT APEX1 PPIA UGP2 EZR LAMTOR1 IFIT5 CDCP1 CDK5 MYL9 CRIM1 PTPRK ACSL5 LGALS9 FH CILK1 SH2B1 MET CKB DCP1B ZBTB7B SYK TAGLN2 SH3GLB1 GPRC5A PGM5 LDLR ADH1C GRHPR VIM DSP CAVIN1 JAK2 CDKL5 EIF3J IGL C11orf52 EVPL MUC13 NFKB1 EPS8L1 PCDHB14 EIF4A3 ACTN1 ACSM1 DDR1 SYP DYRK4 BHMT ITGA3 TWF2 AGXT SDCBP2 ZFYVE19 CKMT1B HSP90AB1 KRT19 AP1B1 EGFR RBP4 PARD3B SPRY1 DNAJB4 PCDH9 GSTP1 ACADSB CD46 YWHAQ ERP29 GYS2 YWHAB PLCG1 FGG TFR2 TYK2 VPS35 ARG1 ATP5PD ACAA2 DHRS1 DEFA1 GIT2 RPS10 SDC4 PHB1 HNRNPA1 KIRREL1 VIPAS39 ANXA4 MVP CR2 LCP1 EIF3B DCTN2 BAIAP2 EPHB3 HBD TNS1 ACBD3 PTPN18 IRS2 GPRC5B GSTA2 TES GLCE FBP1 GMDS FGFR1 BLVRB GRB7 SMG1 ECHS1 ADGRG6 MAPK1 CYB5R1 REXO2 KDR PDIA3 TARS1 DOK1 FES GSS PSMB4 ALDOA CAT FAF2 PSMA2 TST EML4 PTTG1IP COMT MAPRE1 SEC24D KMO TEC PALS1 SULT2A1 WDR1 GSTT1 FLNB MERTK ANXA2 MAPK12 GATM DNAJA1 EPPK1 ZNF598 PGRMC2 ANXA5 ITSN2 SF3A3 ANXA8L1 YES1 PAPSS2 FTCD POF1B TMC4 ALB SOD2 KRT8 NDUFB10 HSPD1 PIK3AP1 ZDHHC5 VPS4A OCIAD1 LTF SHANK3 SPTAN1 TSG101 ALDH1A1 TKT PTS SRC EHD3 STAT5A NAA10 F2R LAP3 TMC5 PCCA REPS2 IQGAP1 PTPN11 SHB CRKL LHPP HDLBP ASGR1 FYB1 AKR1A1 MYH11 PTGR1 GNMT GRB10 ZBTB5 S100A8 NIBAN2 RBL2

Column: pone.0015640.s004.xls-Total-Supplemental_table_2
Caption: the normalized number of each RTK/CTK as fractions of the total are shown. See **Table S2**  Total number of tyrosine phosphopeptides per protein identified by LC-MS/MS in cholangiocarcinoma patient samples, which is normalized against the number of total peptides from GSK3A (set to 100).(XLS)  Click here for additional data file
Genes (706): TMC5 CLDN3 SULT2A1 CLDN2 GLCE COX18 LMO7 CFL2 PGRMC1 STAT5B BCAR3 LAMTOR1 AP1B1 MAPK13 SHMT1 CKB EIF2S1 ACTR3 IFITM2 KRT6B NAALADL1 PTGR1 ASS1 DYRK1B GPT TSG101 H3-4 LTF NCK1 DYNC1LI2 ENO3 RAPH1 TF GBP1 VASP YWHAQ FLNB DYRK4 H3C6 PTK2 CR2 KRT20 RPS25 PLEC PKLR ENO1 LXN ANTXR1 GRB7 MGST1 HSPA12A PCCA NCK2 PTPN6 SORBS1 TNS2 KLHDC10 DOK2 ZFYVE19 PALS1 GPRC5A FGFR1 PRMT1 KRT6C SEC14L3 PAPSS2 YWHAZ TAGLN KRT15 GLUD2 HP TNS1 VPS35 GRHPR PSMB4 FCHO2 GSS GSDMD CSTB PIK3AP1 SLC25A6 HNRNPA3 ESYT1 RPS2 TCP1 FERMT3 PTBP1 PTPN18 HMGCS2 TUBA3C KRT14 H1-6 HSPA2 DCXR MDH1 ACTBL2 ANXA4 TUBA1C RIPK2 DNAJB4 H4C16 SND1 TMPRSS2 INSR TNK2 MTMR10 LSM2 PPM1B LDHA PTK2B EPHA1 ENO2 KRT17 MUC13 HGS TUBB4B LCK AKR1C3 LGALS9 EPHX1 DCAKD ACAA1 NAA10 DES MPZL1 RIN1 PDHA1 SEC24D FADS2 GPRC5B AP1G1 HSPD1 PSMA6 SULT1A2 PTPRK H2BC21 PRDX1 C3 AKR1C2 TRIOBP GSTA2 TPM2 SLC25A5 CNN1 MIF EIF3I SRSF3 MYL6B TUBA8 PTPN11 MYH9 MAPK8 ADAM9 HPD ANXA1 WDR1 PCDHB14 PIK3R3 SCRIB H2AC18 ERRFI1 PFN1 PTK6 NIBAN2 FLNA ZBTB7B TKT NAA11 LCP1 PTPRA DDR1 FCER1G TUBB6 TMBIM1 RBL2 PPP1R12A ANXA3 RAB3IP CLDN18 ACTR3B GOT2 IFIT5 BROX MYL12B AGXT CYB5R1 RASA1 NDUFB10 MAPK14 IGF1R NAPRT VSTM4 INPP5D SHB FBXO24 ZC3HAV1 KRT16 FLT4 EPB41L1 FYB1 AHNAK2 EPHB3 CDK2 F11R DYRK2 LNPEP ASGR1 HCK OR1D2 PABPC3 CTNNA1 FASN LAP3 S100A8 PTS HBD TMEM123 TIPRL CALM2 H2BC3 CYSTM1 ITSN2 SYP H2BC12L PLVAP SF3A3 CAV1 KRT8 SRC PCDH9 ACAD11 EPHB2 KRT12 ALDOB EPS8L1 TEC WASL ACAD10 KRT6A GNMT RPS10 KDR NBEAL2 S100A10 CPD ADD3 YWHAH AKR1C1 APLP2 DHRS1 ANK1 ABCC1 HBE1 PGAM2 PXN ALDH9A1 ATP9B ANXA5 HIPK3 CRYZ ARG1 HDLBP CKMT1B DEFA3 H2BC5 ACTA2 F2R CTDSP1 MCM3 PABPC1 VCL DSTN SEC14L2 ANXA8L1 GSTA1 SHC1 PHF5A ADH1A KRT10 POTEF ANXA6 PSME2 PSMB8 IVD AKR7L ROS1 ACTN4 MSN IRS2 PGRMC2 VIPAS39 FH MYL6 IGL CDCP1 HIPK2 RBP4 CNN2 EPHB4 DYNC1H1 TJP1 TUBA4A PHB2 NRAP G6PD PKP3 H2BC9 EHD3 MYH10 ACTG2 H2BC14 H1-1 GBE1 SHANK3 DSP HPR PLCG2 PECR TXNRD1 PTPRE PDLIM5 PPP2CA UMPS TUBA1B YWHAB COMT ACTR10 FAF2 POF1B SIGLEC5 DBNL RDX DEFA1 SORBS2 LHPP EPHA3 CTNND1 TBCB PARD3B MVP EZR ANTXR2 IFITM3 AFAP1L2 ACAA2 FGA SFN ZNF598 DDX3Y EIF4A1 H1-2 NFKB1 TUBA1A APP HBA1 PYGB GSK3B REPS2 ALDH7A1 ZDHHC5 EGFR CILK1 FTCD TRIP6 KRT18 PRDX3 SIGLEC11 PIK3CD HSPA6 ANXA11 DLG1 CRKL CAT CAPZB ELP3 GIT1 JAK2 ALB MICALL2 MUC1 IDH1 ECI2 SLC4A1 VIM CBLB POTEE EPHA4 FES FGR KRT72 ACTA1 CLDN5 BCR CBR1 BAIAP2L1 CDKL5 GAB1 AXL CTTN ABCB4 YES1 NRP1 ISOC1 PIK3R2 DYRK1A PKP2 TTYH3 KMO ERP29 SDCBP2 EML4 MPRIP BAIAP2 TAGLN2 GPRC5C ACSL1 ANXA2 SNX33 INA IRS1 SPTAN1 MAPK10 FYN H2BC18 ADH1C ACSM1 TYRO3 SNX27 GSTT1 ACTN1 ACTC1 SULT1A3 CDA PDHA2 TYK2 HADHA GRB10 AKR7A2 FBP1 MAPK3 PHB1 KRT19 DDX1 GOLGA5 ZBTB5 KANK2 PSMA2 GYS2 EEF1A2 CRIM1 CORO1B C11orf52 TUBB2B PEBP1 PAG1 SH3GLB1 H2BC13 PHPT1 GDI2 EPPK1 DNAJA1 FERMT2 HSP90AB1 DCAF17 ELMO2 KRT7 CDH5 TJP2 GOT1 BAIAP2L2 COPA ALDH1A1 PTTG1IP ABCB7 ALDH6A1 S100A11 TLN2 HNRNPH3 MAPK11 TUBA3D BHMT UBC PLEKHA7 TUBB OCIAD1 GART UBE2F MAPK12 ABL2 ADGRG6 SLC15A1 TNK1 PPA2 TPI1 TUBB3 TPM1 RIDA PLEKHA6 HSPA1A DOK1 TLN1 ALDOA ADH1B TGM2 FRK EPHA2 UBA1 EIF4A2 LAPTM4A ARHGEF5 CKM CMPK1 TAMALIN CASKIN2 ACADSB NNMT TMEM106B PECAM1 ABL1 HNRNPA1 LDLR ATP1A1 CRIP1 CD46 TST IQGAP2 GLUD1 RAPSN SLC25A3 DDR2 UGP2 CYB5R3 PDCD6IP LSR SH2B1 MET VPS4A PPIA ARHGDIA FGB PRKDC PRKCD PGK1 STAT6 ANK3 ERBIN H1-3 ZAP70 TFR2 ANXA13 SDCBP APOE ARHGEF10L OSBPL9 BLVRB RPS27 SKAP2 CLTC LDHAL6B SULT1A1 SPRY1 PKP4 HBG1 ITGA3 PRKCG SCP2 PGM5 REXO2 PTBP3 CREB3L4 FGG SLC25A4 IQGAP1 SUGT1 PDGFRA H1-4 DCTN2 DYRK3 SRSF1 EPS8 PGK2 PSMD8 ACSL5 GSTP1 STAT5A SDC4 H2BC12 ACTB CAP1 KIAA1217 PGM2 VAV1 PKM SOD2 EIF4A3 EPHA5 DCP1B PPP2CB CFL1 NIPSNAP1 GIT2 PDZK1IP1 MAPK7 UBB ITGB4 MYH11 CORO1C ACY3 SRRM2 CNP HIPK1 EIF3J H2BC26 PCDH1 MYL9 EIF3B CAVIN1 RPSA KRT75 PGAM1 PGAM4 CORO1A PYGL PRKCA TMC4 A2M SLC44A4 ATP5PO CNN3 PRP4K ITGB1 FBP2 PIK3R1 EVPL HSPA8 STAT3 UBXN6 CNNM3 CCZ1B ABCA6 H4C1 LYN HNRNPA2B1 SLAMF1 ACTG1 ATIC GSTA5 KAT2A GMDS GSTA3 ACBD3 KRT5 PHKB GATM H2BC15 APEX1 ATP5PD DNAJB1 AKR1A1 TMTC3 CDK5 HBB MAPRE1 KIRREL1 TARS1 CLDN1 RPS27L PDIA3 TWF2 TAGLN3 SLC38A2 SMG1 DLG3 STAT1 TPM3 RFFL PC DDX3X CPS1 CCR5 SYT8 HSPA1L PLCG1 SPTBN1 CDK3 YWHAG NEFM ARHGAP35 H2AC20 UBA52 MMP14 FER NNT TPM4 ARHGAP12 ACACB ECHS1 GSK3A MAPK9 SYK TES CAPN6 MAPK1 ACLY MERTK PSMC6
